Paper: PMC12527211
Source: Rummagene, which extracts columns of genes from supplementary tables. Genes are given as human symbols even where the study used another organism, and not in the table's order.

Column: pone.0333128.s005.xlsx-DEGs_P_0_01-S1_Table
Genes (348): TMEM154, PROM2, TMEM37, GALNT5, OAS1, PDE1A, HPX, COL16A1, IQCN, MAST4, COL21A1, ITGA9, AFAP1L2, FGF2, CCN3, MYH7B, EGR3, CAPN13, MEIS2, TCN2, PDGFC, PTGS2, MYLK2, ERV3-1, CYP4F2, LOXL4, LYSET, TMEM40, SYNE3, OASL, TFPI, IL21R, KCNK3, NLRP1, ASGR1, WNT16, GREB1L, CXCL8, ATP8A1, TAF5, LHB, CCDC80, RNF224, SLFN12, TRPV6, FNDC1, VTCN1, SPTLC3, EFNB2, GBP5, ATOH8, CEND1, PABIR2, FAM3C, PRUNE2, GPR143, IFIT3, HEPH, IL12A, GLIS3, FABP6, THBS1, IFIT2, ISL2, GALNT3, MMP14, GEMIN5, VSIG2, ZMAT1, MOAP1, PTEN, MUC12, EPN3, ARSD, RNF43, CAPS2, MALT1, TNNC1, RGS4, TMPRSS4, HIVEP3, BCAR3, STAG3, COL4A4, ISG20, COL13A1, GLIPR1L1, KCNN4, NT5E, KRT17, SERPING1, PLAU, TMEM88, SAMD11, SRCIN1, STMN2, PLA2G4D, SAMD4A, KRT80, RCAN2, COL3A1, GRK5, PRKAA2, CA9, TMEFF2, ZCCHC12, CLSTN3, CYP3A5, P2RX7, F5, EPSTI1, IRAG1, MAN1A1, LPAR6, HSPB8, TMC8, GGT5, IRAK2, TSHZ1, MRC2, HAUS7, FGF18, CTHRC1, ABCA4, MYRIP, DNAJB2, NPR3, MAP3K12, CALCRL, SOCS1, YPEL4, SULT1C2, SH3YL1, MKX, ST6GALNAC5, DIRAS3, BTBD19, MAMDC2, ATP2C2, PLA2G4F, PLCXD2, MACC1, NR4A1, DYNC2H1, SYNE1, SLC4A8, RIGI, HSPH1, PXDN, NR4A3, HLA-B, DRC12, NR4A2, C1orf87, PVRIG, ZNF550, HERC6, F2RL2, TMEM59L, GBP2, ANXA9, IGSF1, GPR162, ADGRV1, CYP2J2, ACSM1, AQP4, SUN3, TMEM125, GAL, CREB5, MYO18B, ASTL, PADI2, IRF9, ARMC12, TM7SF2, FRY, AASS, RERG, C1R, IGSF9, PAH, LIPG, STAG2, ZBED2, OTX1, SELENOP, MBNL3, ALPK3, NAALADL2, RUBCNL, MAT1A, TTLL6, RBBP8NL, NPAS4, SLC1A2, RUNX2, VGLL3, CDK6, STEAP1, SCG2, BANK1, CSRP2, CALHM5, CD4, CDHR3, MEF2C, ENPP2, SPARC, HAS3, COL4A3, PCDH19, RASGRP1, ST8SIA6, TMPRSS13, DNAH2, ZFHX2, KLHL41, BMF, ADAM19, NR5A2, TMT1A, CXCR4, TACSTD2, PRDM6, GPR15, TCF4, EGR2, GPR87, PARD3B, TNFSF18, CD96, CDH1, RTN4RL1, EPOP, C1QTNF2, TMPRSS7, PPARG, GPAT3, NTF4, ACOX2, ADGRL2, FLRT3, LONRF2, PARP10, CT45A1, CCN1, BATF2, BST2, TAGLN3, STAT4, PDE11A, IFIT1, RAB37, STMN3, CCDC184, LMOD1, BCL11A, ACP3, HECW1, PLXDC1, FOSB, TMC1, NFASC, PDGFA, NCALD, HOGA1, SEMA3C, TSC22D3, KCTD15, MMP24, SLC47A1, PITPNC1, LBH, PRSS22, NQO1, JUN, IL1RN, SPNS3, IRF7, PODXL2, DXO, SPTSSB, ITGA1, CGN, COL1A1, RFPL2, ABCC2, CSDC2, CHAC1, MUC4, CIBAR2, CARNS1, DUSP14, AKR1C3, MR1, ARID5B, IFI6, CITED1, C5, MAPK10, ZNF608, ZNF488, PRR15L, ANO1, SLAMF7, MAP2, IFI44, ITPKC, TNS4, VCAN, EGR4, EPHA4, TLL2, ADGRF1, ILDR2, MYO7A, TSPAN7, HMCN1, SCN4B, IFNE, ATF3, ABCA12, INTS6L, FGF9, GAL3ST4, NR2F2, FRAT1, F3, ZNF780B, SLC7A8, A2M, ADGRG6, PRKG1, SAMD9, ASCL5, VIM, ARG2, CNTN1, MINDY1, CCDC187, GPC3, MTUS2, HS3ST1, C2orf78, SYNGAP1, ZNF615

Column: pone.0333128.s006.docx-0-Gene
Genes (10): CPA4, TNIK, GALNT5, UPK2, STAG2, SEMA3C, SCG2, NQO1, VCAN, ADGRF1
